Paper: PMC4540370
Gene lists read by software from the paper's tables and supplementary files (Rummagene). Names were converted to human gene symbols, whatever the organism studied; row order is not kept.

Column: v1.xml-Table_1-Gene
Genes (7): CHRNA3 CHRNA4 CHRNA5 CHRNA6 CHRNA7 CHRNB2 CHRNB4
